Paper: PMC5422073
Source: Rummagene, which extracts columns of genes from supplementary tables. Genes are given as human symbols even where the study used another organism, and not in the table's order.

Column: elife-23813.nxml--Gene
Caption: using the comparative Ct (2-ΔΔCt) method. Primers and fluorogenic probes used are detailed in **Table 4**  Primers and Probes used for mRNA and mtDNA quantification.DOI: http://dx.doi.org/10.7554/eLife.23813.023PPARGC1APPARGC1BNFE2LDDIT3HSPA5ATF5LEPTRIB3PSAT1CIDEAADIPOQTBPUBCYWHAZND1B2M
Genes (15): ADIPOQ ATF5 B2M CIDEA DDIT3 HSPA5 LEP MT-ND1 PPARGC1A PPARGC1B PSAT1 TBP TRIB3 UBC YWHAZ

Column: elife-23813-fig3-data5.xlsx-Nuclear_OxPhos-Genes
Caption: Data used to generate the heat maps shown in Figure 3C.DOI: http://dx.doi.org/10.7554/eLife.23813.016
Genes (90): ATP5F1A ATP5F1B ATP5F1C ATP5F1D ATP5MC1 ATP5MC2 ATP5MC3 ATP5ME ATP5MF ATP5PB ATP5PD ATP5PF ATP5PO ATPAF1 ATPAF2 COX10 COX11 COX15 COX17 COX18 COX4I1 COX4I2 COX5A COX5B COX6A1 COX6A2 COX6B1 COX6B2 COX6C COX7A1 COX7A2 COX7C COX8A COXFA4 CYC1 CYCS DMAC2L ECSIT NDUFA10 NDUFA11 NDUFA12 NDUFA13 NDUFA2 NDUFA3 NDUFA5 NDUFA6 NDUFA7 NDUFA8 NDUFA9 NDUFAB1 NDUFAF1 NDUFAF2 NDUFAF4 NDUFAF6 NDUFB10 NDUFB2 NDUFB3 NDUFB4 NDUFB5 NDUFB6 NDUFB7 NDUFB8 NDUFB9 NDUFC1 NDUFC2 NDUFS1 NDUFS2 NDUFS3 NDUFS4 NDUFS5 NDUFS6 NDUFS7 NDUFS8 NDUFV1 NDUFV2 NDUFV3 NUBPL PHB1 SDHA SDHB SDHC SDHD SURF1 UQCR10 UQCR11 UQCRC1 UQCRC2 UQCRFS1 UQCRH UQCRQ

Column: elife-23813-fig3-data5.xlsx-Nuclear_OxPhos-ENSEMBL
Caption: Data used to generate the heat maps shown in Figure 3C.DOI: http://dx.doi.org/10.7554/eLife.23813.016
Genes (86): ATP5F1A ATP5F1B ATP5F1C ATP5F1D ATP5MC1 ATP5MC2 ATP5MC3 ATP5ME ATP5MF ATP5PB ATP5PD ATP5PF ATP5PO ATPAF1 ATPAF2 COX10 COX11 COX15 COX17 COX18 COX4I1 COX4I2 COX5A COX5B COX6A1 COX6A2 COX6B1 COX6B2 COX6C COX7A1 COX7A2 COX7C COX8A COXFA4 CYC1 CYCS DMAC2L ECSIT NDUFA10 NDUFA11 NDUFA12 NDUFA13 NDUFA2 NDUFA3 NDUFA5 NDUFA6 NDUFA7 NDUFA8 NDUFA9 NDUFAB1 NDUFAF1 NDUFAF2 NDUFB10 NDUFB2 NDUFB3 NDUFB4 NDUFB5 NDUFB6 NDUFB7 NDUFB8 NDUFB9 NDUFC1 NDUFC2 NDUFS1 NDUFS2 NDUFS3 NDUFS4 NDUFS5 NDUFS6 NDUFS7 NDUFS8 NDUFV1 NDUFV2 NDUFV3 NUBPL PHB1 SDHA SDHB SDHC SDHD SURF1 UQCRC1 UQCRC2 UQCRFS1 UQCRH UQCRQ
